Paper: PMC2892437
Gene lists read by software from the paper's tables and supplementary files (Rummagene). Names were converted to human gene symbols, whatever the organism studied; row order is not kept.

Column: 1479-5876-8-51.nxml--Gene
Caption: significantly increased in monkey blood stimulated ex vivo with rhIL21 are shown in Table **3**  rhIL21-responsive genes in whole cynomolgus monkey bloodIL2RAPRF1IL21RGZMBIL6
Genes (5): GZMB, IL21R, IL2RA, IL6, PRF1

Column: 1479-5876-8-51.nxml--Gene_ID
Caption: significantly increased in monkey blood stimulated ex vivo with rhIL21 are shown in Table **3**  rhIL21-responsive genes in whole cynomolgus monkey bloodIL2RAPRF1IL21RGZMBIL6
Genes (17): CD19, CSF1, CXCL8, GZMB, ICOS, IL10, IL12B, IL21R, IL2RA, IL6, IL7, PGK1, PRF1, STAT3, TBX2, TNF, ZNF592
